Paper: PMC11150407 (part 27 of 37)
Gene lists read by software from the paper's tables and supplementary files (Rummagene). Names were converted to human gene symbols, whatever the organism studied; row order is not kept.

Column: 41467_2024_48953_MOESM6_ESM.xlsx-Table_S3-5-Unnamed_54
Genes (329): AAAS, ABL1, ABR, ACE, ACKR1, ACTC1, ACTG1, ADCYAP1R1, ADH5, ADSS1, AIP, ALCAM, ALDH9A1, ALG5, AMACR, AMPD3, ANAPC10, ANAPC4, ANGPTL4, AP2S1, ARHGEF16, ARPC2, ATP2A1, ATP2A2, ATP5F1C, ATP6V0A4, ATP6V1C2, B4GALT5, BCL2, BCL2L1, BLOC1S3, BRCA2, C2, C3, C5AR1, CACNA1F, CACNB3, CALR, CAMK2B, CAMP, CAP1, CCKBR, CCL20, CCL23, CCNA1, CCNE1, CCR10, CCT5, CDC42, CDC6, CDK9, CDKN1B, CDKN2A, CEBPB, CENPF, CENPQ, CES4A, CHMP6, CHST1, CKAP5, CLCA2, CLCF1, COL23A1, COL4A2, COL6A6, COX5A, COX7A2, CR2, CRK, CSK, CSNK1G2, CSTF3, CTBP2, CTSB, CXCR1, CYB5R4, CYP2C19, CYP2S1, CYTH1, DHX15, DHX38, DLG1, DNAJA1, DOCK4, DUSP7, EBAG9, EDC4, EIF2S1, EIF4A3, ELK1, ELOB, ENAH, ESR1, ETNK2, EXOSC1, EZR, F11R, FASN, FGF6, FGF8, FGFR2, FN1, FSHB, FZD7, FZD8, FZD9, GAB1, GBA3, GFUS, GLI1, GLI3, GLYAT, GNA15, GNAI1, GNAI2, GNB2, GNB4, GNB5, GNG10, GNG12, GP5, GPR17, GPR18, GRB2, GRIN2A, GRK2, GRM1, GRPEL1, GRPR, GUCY1B1, H2BC13, H3C1, H3C2, HDAC1, HDAC3, HGS, HGSNAT, HLA-B, HLA-DQB2, HLA-DRB1, HLA-DRB3, HMGA1, HMGCR, HRAS, HSP90AB1, HSPD1, ICAM1, ICAM3, IER3, IFI35, IFNA1, IFNA10, IFNA7, IFNA8, IFNB1, IKBKB, IL15RA, IRF3, ITGAE, ITGB1, JAK3, KCNB1, KCNJ4, KCNMB1, KIT, KSR2, KYNU, LAMA2, LDHAL6B, LEPR, LGMN, LHX2, LPL, LRRFIP1, LSM5, LYN, MAGED1, MAP2K3, MAP2K4, MAP2K5, MAP2K6, MAP2K7, MAP3K14, MAP3K7, MAPK1, MAPK8, MBOAT2, MED12, MED20, MED27, MET, MLST8, MMP7, MNAT1, MUC5AC, MYBL2, NCF2, NCOA6, NDUFC2, NDUFS5, NDUFS6, NDUFV3, NEDD4L, NELFE, NFKB1, NFKB2, NFKBIA, NOS2, NOX4, NR0B1, NR3C1, NT5C1A, NUMA1, NUP85, OGDHL, OR56B1, OR5V1, PALS1, PBX1, PDE12, PDE1A, PDE1B, PDE1C, PDE9A, PDGFA, PDGFB, PDIA5, PDPK1, PHKG1, PIAS2, PIAS4, PIGL, PIK3CA, PIK3CB, PIK3CD, PIK3R1, PIM1, PIP5K1A, PLA2G3, PLA2G4F, PLAU, PLCB2, PLCG1, PMAIP1, POLR2F, POLR2G, POLR2H, POM121, PPP2R5D, PPP3R2, PRDX2, PRF1, PRKACA, PRKACB, PRKACG, PRKAG2, PRKAR1A, PRKAR1B, PRKCB, PRKCG, PRKCQ, PRKCZ, PSEN2, PSMA1, PSMA3, PSMA6, PSMA8, PSMB6, PSMB7, PSMB8, PSME1, PSME2, PSME3, PTDSS1, PTEN, PTGS2, PTK2, PTPN11, RAD9A, RANBP2, RASSF1, RASSF2, RASSF5, RBPJ, RCAN1, RFC2, RGS11, RNF111, RPL31, RPL35, RPS10, RPS20, RPS29, RPS6KA4, RPS6KB1, SAA2-SAA4, SLC13A1, SLC16A8, SLC22A3, SLC2A1, SLC2A4, SLC6A18, SMAD1, SMAD4, SNAI2, SPDYA, SRC, SRF, STAT3, STAT5A, STK11, STT3B, STUB1, SULT2B1, SYNE2, TACR2, TAF1B, TERF2, TFB2M, TFRC, TNFRSF10A, TNFRSF10B, TP53BP2, TPR, TRIM24, UGT1A3, UGT1A7, VAV1, ZFPM1

Column: 41467_2024_48953_MOESM6_ESM.xlsx-Table_S3-5-Unnamed_55
Genes (324): AAAS, ABL1, ACTG2, AGER, AGPS, AGXT2, AKT1S1, ALDH1A3, ANAPC7, APAF1, ARFGAP1, ARHGAP22, ARRB1, ATP2A1, BAG4, BIN1, BRAF, C3, C7, CACNA1C, CACNB1, CBFB, CCL16, CCL25, CCL4L2, CCNB3, CCNE1, CCR2, CDH10, CDK7, CDKN1B, CEBPD, CENPH, CENPU, CFH, CGA, CHUK, CLCA1, COL19A1, COL4A1, COL4A5, COL6A3, COMMD1, CREB1, CRK, CRLF2, CSNK1A1, CST5, CTBP1, CTNNB1, CTRB2, CTSA, CUL5, CYP19A1, CYP2A13, CYP2B6, DLG1, DOCK9, DST, DSTN, DUSP8, EDNRA, EEF2K, EGR2, EIF4A1, ELOC, F11R, F2RL2, FASLG, FASN, FDXR, FES, FGF1, FGF11, FGF8, FGF9, FST, FTH1, FYN, GALR3, GATA3, GATA4, GCNT1, GJB6, GLI3, GLP2R, GLUD1, GNAI2, GNAQ, GNAS, GNB3, GNG13, GPR15, GRB2, GRIN2A, GSTM1, GTF2H2, GUCY1B1, H2BC26, HDAC11, HDAC3, HDAC4, HLA-C, HLA-DRB1, HLA-DRB4, HLA-DRB5, HMGCR, HMGCS2, HPSE, HRAS, HSP90AB1, IFIT2, IFIT5, IFNA2, IFNA4, IFNA6, IFNA7, IFNAR2, IFNG, IGF1R, IKBKG, IL15, IL3, IL6R, INPP5K, IRAK4, ITGAD, ITGAL, ITGB2, JAG1, JAK2, JAM2, KAT5, KCNMB2, KCNS1, KIR3DL3, KIT, KLF11, KLRK1, KRAS, LAMA5, LHX1, LIF, LPCAT4, LSM4, LTC4S, MALT1, MAP2K1, MAP2K2, MAP2K7, MAP3K10, MAP3K14, MAPK1, MAPK9, MCF2, MDM2, MET, MGST1, MOAP1, MRPL19, MT-CO1, MT-CO2, MT-CO3, MTOR, MXD4, MYBPC3, MYD88, NAT8, NDUFS4, NDUFS5, NDUFV2, NEDD4L, NELFB, NELFE, NFASC, NFKB1, NLK, NR1D2, NR4A1, NRARP, NSF, NTS, NUP62, NUP88, OR4M1, OR6X1, PABPN1, PDE1A, PDE1B, PDE1C, PDE2A, PDGFB, PDIA5, PFKP, PGF, PIAS1, PIGK, PIK3CA, PIK3CG, PIK3R1, PIP5K1A, PIP5K1C, PLA2G10, PLA2G3, PLA2G4B, PLA2G5, PLAT, PLCB3, PLCG1, PLCG2, PLCH2, PLK1, PLSCR1, PLXDC2, POLA1, POLA2, POLD4, POLR2H, POM121, POMC, PPARG, PPP2R1B, PPP3R1, PRDX1, PRF1, PRKACA, PRKACB, PRKACG, PRKAG3, PRKAR2B, PRKCA, PRKCB, PRKCD, PRKCE, PRKCG, PRKCI, PRKCQ, PRKCZ, PRKD1, PRKDC, PRKG1, PRODH, PSEN1, PSMA7, PSMB3, PSMB5, PSMB7, PSMB8, PSMD4, PSME1, PSME2, PSME3, PTEN, PTGS1, PTPRZ1, RAC1, RAD17, RAD50, RASGRP2, RBPJ, RFC3, RGS10, RHOA, RHOG, RNF144B, RORA, RPL3, RPL6, RPS12, RPS23, RPS27A, RPS28, RXFP1, SAR1B, SET, SFN, SKP1, SLC22A2, SLC2A1, SLC2A2, SLC2A4, SLC32A1, SLC6A15, SLC8A1, SMC3, SMO, SMPD4, SNAI1, SPTA1, SRC, ST8SIA3, STT3A, TAF10, TERF2IP, TFDP1, TGIF1, TIMM17B, TLR4, TNFRSF10A, TP63, TP73, TRIO, TSG101, TUBB4A, TUBG1, UBA52, UBC, UBE2G2, UGT1A9, UQCRB, UQCRH, VAMP2, VAMP3, VAV2, VAV3, VEGFA, WFDC5, WNT2B, WNT3A, WWP1, XRCC3, YBX1, YWHAZ, ZNF257

Column: 41467_2024_48953_MOESM6_ESM.xlsx-Table_S3-5-Unnamed_56
Genes (320): AAAS, ACAN, ACTR2, ADGRE1, ADH6, ADPGK, ALDH3A1, ALDH6A1, ALX1, ANAPC11, ANAPC5, ARFGAP1, ARHGDIB, ARHGEF18, ARSI, ATP12A, ATP6V0A2, ATP6V1B1, ATR, BAIAP2, BBOX1, BDNF, BLOC1S4, BMAL2, BTRC, C1S, C3, C7, CACNA1C, CACNG7, CBL, CCKBR, CCL22, CCL5, CCNA2, CD14, CD19, CDC7, CDH11, CDIPT, CEBPA, CEBPB, CENPI, CISH, CLCA4, CNGB3, COL17A1, COL4A4, COPA, COX15, CREB1, CREB3, CREBBP, CSTF2, CTNNB1, CXCL8, CYCS, CYP19A1, CYP2A13, CYP2A7, CYP2B6, DCAKD, DHH, DHX38, DLG3, DNALI1, DOCK8, DUSP6, DZIP3, EDEM3, EDNRB, EEF2K, EHD1, EIF4A2, ELK1, ELK4, ENO1, EP300, EPB41L1, EPHB3, F13A1, FASLG, FCER1G, FGF1, FGF19, FGF2, FGF8, FGF9, FLAD1, FOS, FUCA1, FYN, FZD9, GALNTL5, GALR2, GATA3, GH1, GNAI3, GNAL, GNAO1, GNAQ, GNAS, GNB4, GNG12, GNG13, GNPAT, GPR18, GRB2, GRK3, GYG1, H2BC26, HAUS2, HDAC1, HDAC2, HHIP, HIF1A, HLA-A, HLA-G, HMGCS1, HOXC6, HOXD3, HPRT1, HRAS, HTR6, HYOU1, ICAM1, IFI30, IFI35, IFNA2, IFNA4, IFNA5, IKBKE, IKBKG, IL18, IL1A, INHBA, IRF8, IRS1, ITCH, ITGA5, ITGA9, ITGB1, ITGB3, JAK1, JMJD7-PLA2G4B, KCNS2, KIF11, KIR3DL1, KLF4, KRAS, KSR1, KYNU, LEFTY2, LFNG, LSM3, MAP2K1, MAP2K2, MAP2K6, MAP3K11, MAP3K15, MAP4K4, MAPK3, MAPK8, MAPK9, MAX, MBOAT1, MCHR2, MED15, MED22, MLH3, MME, MMP11, MMP9, MRAS, MUC7, MUTYH, NCBP2, NCF2, NCKAP1, NDE1, NDUFC1, NDUFS3, NDUFS4, NDUFV1, NFKB1, NFX1, NME7, NOS2, NR2F6, NR3C1, NUDC, NUP62, OPLAH, OR52A5, OR56B4, OR5F1, PABPN1, PAPOLG, PARD3, PCBP1, PCOLCE, PDE1A, PDE1B, PDE1C, PDK1, PFDN5, PIK3CD, PIK3R1, PIP5K1B, PIP5K1C, PLA2G10, PLA2G3, PLA2G4D, PLA2G5, PLA2G6, PLCB1, PLCB2, PLCG2, PLG, PLN, POLA2, POLE, POLR2G, POLR2I, POLR2K, POLRMT, PRKACA, PRKACB, PRKACG, PRKAG1, PRKAR1A, PRKAR2A, PRKAR2B, PRKCA, PRKCG, PRKCQ, PRKCZ, PSEN2, PSMB4, PSMB5, PSMB6, PSMB7, PSMB8, PSME1, PSME3, PSME4, PTEN, PTPRU, PXN, QTGAL, RAC1, RAC2, RAD1, RAD51, RCC1, REL, RFC1, RGS13, RHOB, RPL27A, RPL3, RPL34, RPL37, RPL4, RPS11, RPS25, RPS4X, RPS6KA3, RPS6KB2, S100B, SDC1, SEMA3E, SESN1, SF3B1, SH3GL2, SI, SKP2, SLC27A4, SLC2A4, SLC30A5, SLC34A2, SLC6A1, SMAD2, SMG5, SMPD3, SNAI1, SNAI2, SOX2, SP1, SPI1, SRC, SRPRB, SRSF11, SUFU, SYDE2, TAPBPL, TBK1, TFDP2, THEM4, TLR4, TNFSF13, TNK2, TP53BP2, TP63, TP73, TRAF2, TRAF5, TRIB3, TRIM33, TUBB4B, TWIST1, UBA52, UBB, UGT1A8, VAV1, VCL, VWA5A, WNT7A, ZNF256, ZNF33A

Column: 41467_2024_48953_MOESM6_ESM.xlsx-Table_S3-5-Unnamed_57
Genes (317): ACD, ADAMTS5, ADCYAP1R1, ADH6, AGXT, AK1, ALG6, ANXA1, AP1S3, AP2M1, AP3B2, AR, ARF1, ARHGDIB, ARHGEF17, ARHGEF4, ARL6IP5, ARPC5, ARSJ, ATF6, ATP2A2, ATP5PB, ATP6V0A4, ATP6V1B2, BCL10, BCL2L1, BLK, BTK, C3, C9, CACNA1B, CACNA1D, CACNA1E, CACNG8, CAMKK1, CCL2, CCL26, CCL3L1, CCL4L1, CCNA1, CCNA2, CCNE2, CD99, CDC6, CDH12, CDK5R1, CDK7, CDKN1A, CDKN1B, CDT1, CEBPD, CFTR, CHST2, CMPK1, COL11A2, COL15A1, COL6A2, COX8A, CRK, CRMP1, CRYAB, CTDSP2, CTNNB1, CTSB, CYP2C18, CYP4A11, CYP4V2, DGKI, DHX16, DLG4, DMP1, DUSP3, DUSP4, EDN1, EGR3, ELOA, EPB41L2, EPHB2, ERAL1, ESR1, ETS1, F13A1, F3, FCGR1A, FFAR1, FGF2, FGF9, FGFR1, FGG, FH, FZD7, GALR1, GCNT3, GDF5, GLRA1, GNA15, GNAI1, GNB1, GNB2, GNB5, GNG12, GRAP, GRB2, GRK2, H2BC21, HADH, HDAC10, HDAC11, HDAC9, HELZ2, HHIP, HIF1A, HLA-B, HLA-DRA, HLA-DRB3, HLA-E, HYOU1, ICAM1, ICAM2, IER2, IFIT1, IFNA1, IFNA21, IFNA8, IKBKB, IKBKG, IL11RA, IL1B, INCENP, INS, IRF4, IRS1, IRS4, ITGA4, ITGA8, ITGA9, ITGB1, ITSN1, JMJD1C, JMJD7-PLA2G4B, JUN, KCNK1, KCNMB1, KCNS3, KIF23, LAMTOR5, LPA, LPAR1, LTA4H, LYN, LYZ, MAP2K6, MAP2K7, MAP3K14, MAPK1, MAPK3, MAPK8, MBD4, MDH1, MED14, MED21, MED29, MEF2C, MLST8, MMP3, MT-CO2, MUC20, MYC, MYD88, MYO10, NAT9, NCAN, NCBP1, NCF2, NCK1, NDUFS2, NDUFS3, NFATC4, NFIA, NFKB1, NFKB2, NFKBIE, NMS, NR0B2, NR4A3, NUP107, NUP62, OR7A17, P3H3, PAPOLB, PATJ, PDE1A, PDE1B, PDE5A, PDGFA, PDGFB, PDGFC, PGR, PHB2, PIGN, PIK3CD, PIK3R1, PIN1, PIP5K1C, PLA2G5, PLA2G6, PLAAT3, PLCG1, PLCG2, PLPP2, POFUT1, POLD1, POLR2H, POLR2J, POT1, PPARD, PPP3R1, PPP3R2, PRDX1, PRF1, PRKACA, PRKACB, PRKACG, PRKAG1, PRKAR2A, PRKCA, PRKCB, PRKCG, PRKCQ, PRKCZ, PRPF6, PSENEN, PSMA1, PSMB1, PSMB5, PSMB6, PSME1, PSME3, PSMF1, PTGFR, PTK2, PTPRS, PXN, RAB7A, RAD9A, RAE1, RGS12, RHOA, RHOB, RHOC, RIOX2, RIPK3, RNF216, ROBO1, RPL30, RPL36, RPL4, RPL9, RPS14, RPS21, RPS6KA1, RPS6KA6, RRM2B, RSL24D1, RXFP2, RXFP3, RYBP, SCN1A, SET, SGCG, SIAH1, SKP1, SLA2, SLBP, SLC16A3, SLC2A1, SLC2A13, SLC38A2, SLC6A15, SLC6A2, SLC7A5, SMC3, SPECC1L, SPHK2, SPTAN1, SPTLC1, SRC, SRF, SSX2IP, SULT1A2, SYDE1, SYNJ1, TAB2, TFRC, TGIF1, TGM2, TH, THEM4, TLE5, TNFRSF12A, TNFSF14, TP53AIP1, TPR, TRAF6, TUBB4A, TXNDC5, TYK2, U2AF2, UGT1A6, UGT1A7, UGT2B4, USP15, USP18, VAV2, VEGFB, WNT7B, ZNF14

Column: 41467_2024_48953_MOESM6_ESM.xlsx-Table_S3-5-Unnamed_58
Genes (308): ACKR5, ADAMTS4, ADCYAP1R1, ADH7, AIM2, AK3, AKT1, ALCAM, ALG3, ANAPC1, ANAPC7, AP1S3, APOE, AR, ARHGAP1, ARHGEF10, ARHGEF6, ARRB2, BCL2L1, BGLAP, BID, C5, CACNA1C, CACNA1D, CACNA1F, CAMK2D, CAMKK1, CAMKK2, CAV1, CBL, CCL21, CCL23, CCL3L3, CCL4L2, CCNB2, CCNE1, CDC42, CDC7, CDH13, CDK2, CDK4, CDKN1B, CDS2, CENPK, CFLAR, CGA, CHL1, CKAP5, CLDN7, CNGB1, COL11A2, COPB2, COPS7B, COX7A1, CREB1, CRYAA, CRYAB, CSF2RB, CSNK1E, CSTF1, CTNNB1, CTSA, CUL1, CYP2C18, CYP2E1, CYP2F1, CYP2R1, DEFB104A, DPYD, DUSP2, DUSP6, EIF2S1, EIF4A1, ELK1, EP300, EPB41L3, FASLG, FGF1, FGF3, FOXD3, FOXM1, FYB1, GATA4, GCGR, GFAP, GGT1, GJA1, GLRA2, GNA11, GNA12, GNA14, GNAI2, GNB1, GNB5, GP1BB, GP6, GPR12, GPR183, GRB2, GRIN2B, GTF2A1, GTF2H3, H2AB1, H3C15, H3C8, HADHB, HAL, HDAC1, HDAC2, HDAC4, HIF1A, HLA-DQB1, HLA-DRA, HLA-DRB1, HLA-F, HLA-G, HMOX1, HRAS, HSP90AA1, HTR4, ICAM1, IFIT2, IFNA4, IFNA7, IL10, IL18RAP, INHBC, INPP5B, INPP5J, IRAG1, IRF1, IRS2, ITGA3, ITGA7, ITGAV, JAK2, JAM3, KCNK1, KCNK2, KCNMB2, KCNMB3, KIF15, KLRC1, KRAS, LAMA4, LHX1, LIPC, LZTS1, MAP2K3, MAP2K7, MAP3K14, MAP4K4, MAPK1, MAPK3, MAPK7, MAPK8, MAX, MDM2, MED24, MGMT, MLST8, MMP10, MT-CO1, MT2A, MUC13, MUC5B, MVK, MYD88, MYLK, MYLK2, MYOCD, NAT2, NCF4, NCK2, NDUFA9, NDUFS1, NDUFS2, NMU, NOX3, NPC1, NUP133, OFD1, OR10H2, OXTR, P3H2, PAPOLA, PDE1A, PDE1B, PDE2A, PDGFA, PDGFB, PFAS, PIAS1, PIAS4, PIGM, PIK3CA, PIK3CB, PIP5K1B, PLA2G10, PLA2G2E, PLAU, PLCB4, PLCG1, POLD2, POLR2I, POLR2K, PPP3R1, PPP5C, PRKACA, PRKACB, PRKACG, PRKAG1, PRKAR2B, PRKCA, PRKCE, PRKCQ, PRKD1, PRPF8, PRTN3, PSENEN, PSMA4, PSMB2, PSMB3, PSMB6, PSMB8, PSMD11, PSME2, PTEN, PTK2B, PTPRT, PXN, RAB5A, RAB7B, RAC1, RBPJ, RCC1, RGL1, RGS2, RGS5, RHOA, RHOB, RICTOR, RND1, RPL30, RPL32, RPL39, RPL7, RPS13, RPS20, RPS24, RPS6KA1, RXFP4, SCN1B, SDC1, SDC2, SERPINH1, SGCD, SGCG, SH3KBP1, SHTN1, SLC27A6, SLC2A1, SLC2A2, SLC34A1, SLC38A1, SLC6A14, SLC6A3, SLC7A7, SMAD2, SMAD4, SNAI2, SPHK1, SPTLC2, SRC, SRPRB, STAT5A, SULT1A1, TAB1, TFDP1, THEM4, TIAM1, TJP1, TNFSF10, TRAF4, TRAF6, TXNL4A, TXNRD1, U2AF1, UBA52, UBC, UBE2G1, UBE2R2, UGT1A5, VAMP2, VASP, VAV1, VAV3, VCL, VDAC2, VEGFA, VWF, WEE1, WNT9A, XDH, XIAP, YWHAZ, ZNF17, ZNF496

Column: 41467_2024_48953_MOESM6_ESM.xlsx-Table_S3-5-Unnamed_59
Genes (312): AAAS, ABCD3, ACTC1, ACTG1, ADAMTS1, ADGRE2, ADGRL3, ANAPC13, ANXA1, AP1S2, AP3B1, AP3S1, APOA2, AR, ARF6, ARHGAP20, ARHGAP6, ARHGEF7, ARRB2, ARSG, ATF4, ATP2B4, ATP5F1C, ATP6V1F, BCL10, BCL2L1, BCL6, BHMT, BIRC5, BLM, BMP2, C3, CACNA1D, CALCOCO1, CALR, CAMK2D, CAMKK1, CAMKK2, CAV1, CBL, CBS, CCL20, CCL22, CCL28, CCNA1, CCNB1, CCNE2, CD99, CDC42, CDC6, CDC7, CDH15, CDK2, CDKN1A, CDKN1B, CDKN2B, CDS1, CENPL, CFB, CFLAR, CHST5, CLDN7, CLTC, COL13A1, COL15A1, COL2A1, COL4A6, COPB1, COX6C, COX7A2, CREB1, CRHR2, CUL2, CXCL8, CYCS, CYP11A1, CYP2J2, CYP2S1, DCPS, DHRS4L2, DOLK, DPYD, DUSP6, ECI1, EIF4EBP1, ELK1, ELOB, ESR1, FABP1, FANCL, FBN1, FGF2, FGF3, FGF4, FGFR2, FOSL1, FURIN, FYN, GAB1, GABRA3, GATA2, GATA3, GATA4, GCNT4, GGT1, GHRHR, GJA10, GJB2, GLI2, GLRA3, GMPR2, GNA12, GNA13, GNA15, GNAS, GNB4, GNRH2, GP1BA, GPAM, GPR17, GPRC5B, GRB2, GRM5, GTF2A2, GTF2H4, GYG2, GYS1, H2AC18, H2AX, H3C10, HDAC1, HDAC10, HIF1A, HLA-DMB, HLA-DRB1, HLA-E, HLX, HMGA1, HMOX1, HMOX2, HSPA5, HYOU1, IER2, IFIH1, IFIT1, IFNA2, IGF1R, IL12B, IL1A, IL1B, IL3, INHBB, INPP5D, INPP5K, IRF9, ISG20, ITCH, ITGA2, ITGA4, ITGA8, ITGAM, JAML, JUN, JUNB, JUND, KAT5, KCNK2, KCNK3, KCNMB4, KCNQ2, KLRK1, KRAS, KSR1, LGMN, MAD1L1, MALT1, MAP2K7, MAP3K12, MAPK1, MAPK3, MAPK6, MAT2B, MAX, MC3R, MCM4, MDFIC, MED11, MED23, MLST8, MMP7, MNAT1, MT-CO3, MT-CYB, MTOR, NAMPT, NCF2, NCK1, NDUFA8, NELFB, NFATC3, NKX3-1, NLRP12, NOS2, NT5C1B, NTRK1, NUP188, OCLN, OPLAH, OR10H1, PDE1A, PDE1C, PDE9A, PDGFA, PHF21A, PIAS3, PIK3CA, PIK3CB, PIK3CG, PIK3R1, PIK3R5, PKMYT1, PLA2G2E, PLA2G2F, PLA2G4A, PLA2G6, PLAT, PLAU, PLCB2, PLCB4, PLCG1, PLPP3, PLXNA3, POLD3, POLR2L, PPP2CA, PPP3R2, PRKACA, PRKACB, PRKACG, PRKAR1B, PRKAR2A, PRKCA, PRKCQ, PRKCZ, PSMA5, PSMA6, PSMA8, PSMB3, PSMB4, PSMB5, PSMD1, PSMD10, PSME1, PSME3, PSMF1, PTGS2, PTK2, PTPN11, PTPRQ, PXN, RAB5A, RAB7A, RAC1, RAC3, RAPGEF1, RASGRP2, RBM5, RGCC, RGS5, RGS6, RHOA, RHOQ, RPL35, RPL5, RPL8, RPLP0, RPS23, SERPINF2, SF3B2, SGCD, SLC2A3, SLC6A13, SLC6A14, SLC6A20, SNAI1, SNW1, SOD2, SORCS3, SPTAN1, SPTLC3, SRC, STAG1, SYT1, TAB1, TFDP2, THBS1, TIMM17A, TNFSF11, TPP1, TSG101, TXNIP, UBB, UBC, UGT2B7, VAV1, VEGFA, VHL, WASL, WNT9B, ZAP70, ZBED1, ZNF254

Column: 41467_2024_48953_MOESM6_ESM.xlsx-Table_S3-5-Unnamed_60
Genes (303): ABCD4, ABL1, ACO2, ACTA2, ADAMTS3, ADGRE3, ADH4, ADH7, ADI1, AK2, AKT1S1, ALG1, ANAPC2, ANGPT1, AP1S2, APOA5, APOBEC1, APPL1, ARHGAP5, ARHGEF26, ARPC1A, ATF6, ATP6V0A4, ATP6V1A, BCL10, BCL2L1, BCR, BDNF, BID, BIRC5, BIRC6, BST1, BTK, C5, C6, CACNA1A, CACNA1F, CACNA1G, CAMK2A, CAMKK2, CBL, CCL2, CCL21, CCL27, CCL3, CCN4, CCNE2, CD14, CD8B, CDC6, CDK9, CDKN1A, CENPI, CGN, CHST1, CHST6, CLTA, COL11A2, COL4A1, COL4A2, COX7A1, CRYAA, CRYAB, CSNK2B, CTBP1, CTNNB1, CUL1, CYC1, CYP2F1, DBF4, DDIT3, DGKQ, DMAC2L, DPYS, DUSP3, DUSP4, EGR4, EIF2AK2, EIF4G1, ELK1, ELOC, EMP1, ENO1, ENPP1, EPOR, ETNK2, ETS1, FABP4, FERMT2, FGF3, FGF5, FLAD1, FOS, G3BP2, GAB1, GABRA2, GATA6, GJA1, GLI1, GNA11, GNAI3, GNAQ, GNB3, GNB4, GNS, GPR18, GRB2, GUCY1B1, H2AC20, H2BC21, H2BC26, H3C11, HDAC1, HDAC3, HDAC5, HDAC9, HGF, HIF1A, HLA-DRA, HLA-F, HRAS, HTR4, IFIT3, IFNA1, IKBKB, IKBKG, IL10, IL11, IL12A, IL13, IL2, IL6, INHBE, IRF6, ITGA4, ITGA6, ITGA7, ITGB2, ITGB5, JUN, JUNB, KCNIP3, KCNK3, KCNK4, KCNMB3, KLRK1, LCK, LCN2, LGR6, LIPE, LSM2, LSM8, LTA, MAD1L1, MAP2K2, MAP2K6, MAP3K13, MAPK1, MAPK3, MAPK9, MCM4, MCM5, MDM2, MED10, MGLL, MLST8, MMP13, MMP2, MT-CO2, MTOR, MUC15, MYLK3, NCK2, NDUFA7, NEDD1, NEDD4L, NFATC2, NLK, NLRP10, NRG1, NUP62, OASL, OR10H4, OR5V1, OSBP, PAFAH1B1, PDE1C, PDE6D, PDGFB, PF4V1, PFKM, PGM2, PI4KB, PIAS1, PIGH, PIK3CA, PIK3CD, PIK3CG, PIK3R1, PIK3R3, PIM1, PIP5K1C, PLA2G1B, PLA2G2C, PLA2G4B, PLAT, PLAU, PLCB2, PLCG1, PLCG2, PLG, PLXNA2, POLA1, POLR2J, PPP2R2B, PPP3R1, PPP3R2, PRKACA, PRKACB, PRKACG, PRKCB, PRKCQ, PSEN1, PSMA4, PSMA7, PSMA8, PSMB1, PSMB3, PSMB4, PSMB6, PSMB7, PSMD13, PSME1, PSMF1, PTEN, PTK2, PTK2B, PTPRR, PXN, RAB5C, RAC1, RACK1, RAD51, RANGAP1, RASSF1, RDX, RET, RGS3, RGS5, RGS6, RORA, RPA2, RPL15, RPL32, RPL34, RPL38, RPL5, RPS16, RPS25, RPS6KA3, RPS6KA6, SCARB1, SDC2, SGCB, SH3GL1, SH3KBP1, SKP1, SLC27A5, SLC2A10, SLC6A12, SLC6A13, SLC6A5, SMAD7, SMARCD1, SNRNP70, SNW1, SOX30, SRC, SRP19, STK11, STMN1, SULT1E1, SUMF1, TCF4, TH, TIAM2, TLE5, TP73, TPI1, TRIB3, TYR, UBA52, UBB, UGT1A4, UGT2B28, UMPS, USP18, VAV2, VAV3, VTN, ZMAT3, ZNF253, ZNF473

Column: 41467_2024_48953_MOESM6_ESM.xlsx-Table_S3-5-Unnamed_61
Genes (295): A2M, AAAS, ABL1, ACTA1, ACTC1, ACTG1, ADAMTS2, ADH4, AFP, AK1, AK4, ALG2, ANAPC1, ANAPC13, ANP32A, AP1S3, AP2S1, APOB, ARHGAP4, ARHGDIA, ARHGEF1, ASH1L, ATF4, ATM, ATP2B3, ATP6V1C1, ATP6V1D, ATP6V1F, ATP7B, AXIN2, BIRC3, BIRC7, BLOC1S6, BTC, C2, C7, CACNA1F, CAMK2B, CAMK2D, CASQ1, CBL, CCL2, CCL20, CCNB2, CCNB3, CCNE1, CD14, CD274, CDC42, CDH18, CDK2, CDKN1A, CDKN1B, CEBPA, CENPE, CENPM, CEP63, CFD, CHST2, CHST3, CLDN4, CLDN6, COL13A1, COL4A3, COL6A6, COX5B, CRYAA, CSK, CTNNB1, CYB5R1, DOCK1, DTYMK, DUSP4, DUSP5, ELL, EP300, EPHB4, EPS15L1, EPS8, ESR1, F11R, FCGR2B, FGF6, FOSL1, FSHR, GABBR2, GALR3, GATA2, GATA5, GDF7, GHRHR, GIT2, GLI3, GM2A, GNA12, GNAS, GNB1, GNG11, GNRH1, GP9, GPAM, GRB7, GRIN2A, GRM1, GSK3B, GSTP1, GYS2, H2AC4, H3C12, H3C15, HDAC2, HDAC7, HELZ2, HIF1A, HPRT1, HSPA4L, HTR7, ICAM1, IER3, IFIT1, IFIT3, IFNA4, IGF1R, IKBKB, IL10RB, IL12B, IL1A, IL1B, INPP5D, INPP5J, ITGA6, ITGA9, ITGB1, JAK1, JUN, KAT5, KCNE2, KCNK4, KCNK5, KCNN1, KCNQ3, KDELR3, KIF3A, KIT, KLC2, LAMA1, LANCL1, LINGO1, LIPE, LMNB1, LPCAT3, LPCAT4, LPL, LSM7, LYVE1, MAP2K1, MAPK1, MAPK3, MAPK4, MAPK8, MAPK9, MAT2A, MCM5, MED26, MEF2B, MMP14, MMP16, MSN, MT-CO1, MT-CO2, MUC16, MYL12A, MYL6B, NCF4, NDC80, NDUFA6, NDUFS1, NDUFS8, NEDD4L, NEUROG1, NFATC1, NFATC4, NFKB1, NPC2, NR4A1, NRG2, NUP153, NUP50, OPRD1, OR10H3, OR2A5, OR52A1, PAFAH1B1, PAH, PATZ1, PCBP2, PDCD1LG2, PDE1B, PECR, PIAS3, PIGG, PIK3CD, PIK3CG, PIK3R2, PIK3R5, PKIB, PLA2G1B, PLA2G2D, PLA2G2F, PLA2G3, PLCB2, PLCB3, PLCG1, PLCG2, POLA2, POLR2K, PPBP, PPP2CB, PRKACA, PRKACG, PRKAR1A, PRKCB, PRKCZ, PRPF40A, PSEN2, PSMA2, PSMA4, PSMB2, PSMB4, PSMB7, PTGS2, PTK2B, PTPN11, PTPRO, PTRH2, PXN, RAB5C, RAC1, RAPGEF1, RASGRP1, RASGRP3, RASSF5, RFXAP, RGS4, RNF144B, RPA3, RPL35, RPL6, RPL9, RPS15, RPS20, RPS24, RPS6KA2, SCP2, SGCA, SGCB, SH3D19, SKP1, SKP2, SLC16A10, SLC25A4, SLC2A4, SLC30A2, SLC6A4, SMAD5, SNAI2, SOS1, SPHK1, SPHK2, SPI1, SRP9, STAG2, SULT1A2, TAB3, TCF7, TNFRSF1A, TNFRSF21, TP63, TRAF6, TWIST1, UBA52, UBB, UBC, UGT1A3, UQCRH, VANGL2, VEGFB, VEGFC, WNT16, WNT7A, XAF1, XIAP, YES1, ZNF37A, ZNF493

Column: 41467_2024_48953_MOESM6_ESM.xlsx-Table_S3-5-Unnamed_62
Genes (293): A1CF, AAAS, ABL2, ACADM, ACIN1, ACTG1, ACTG2, ADORA2B, AGER, AK2, AK5, AKT2, ALDOC, ANAPC10, ANAPC2, ARF4, ARHGAP10, ARHGAP5, ARHGDIA, ARHGEF7, ARPC5, ARSH, ATP2B2, ATP6V1C1, ATP6V1F, ATP6V1H, ATP7A, BGLAP, BHLHE40, BIRC6, BRAF, BRCA1, C3, CACNA1I, CALCR, CAMK2A, CAT, CCL23, CCNB1, CD247, CD28, CD3G, CD44, CD47, CD8A, CDK1, CDK7, CDK8, CDKN1C, CEBPD, CENPF, CENPN, CERT1, CHST5, CLDN11, CLDN5, CLTC, COL11A1, COL17A1, COL3A1, COL6A1, COX7A2, COX7C, CREB1, CSTF2, CTBP2, CTNNB1, CTSV, CUL7, CXADR, CXCR4, CYC1, CYCS, CYP17A1, CYP2J2, CYP4A22, DDOST, DUSP3, ELK1, EPN1, ERO1B, ETNK1, ETS1, FARP2, FGF4, FGF7, FGFR1, FGFR3, FOS, FPR2, GAB1, GAB2, GABRA1, GABRA3, GALR2, GAS6, GATA3, GATA4, GJA1, GLIPR1, GNA11, GNA13, GNAZ, GNB2, GNG10, GNG11, GNPTG, GPR17, GPR19, GRAMD4, GRB2, GSK3A, GXYLT2, H2AC7, H2BC1, H3C3, HADHA, HBP1, HDAC1, HDAC7, HDAC9, HDGF, HLA-DRB4, HNRNPA1, HPN, HRAS, HSP90AB1, HTRA2, IER3, IKBKB, IKBKG, IL10RA, IL12A, IL2RA, IL5, IL6, IPO5, IRF5, IRF7, ITGA4, ITGA8, ITGB3, JAK2, JUN, KCNK6, KCNMB4, KITLG, KLRC1, KRAS, KRT14, LAMC1, LGALS7, LRAT, MAP2K3, MAP2K6, MAPK1, MAPK3, MAPK7, MAPK8, MAPK9, MARK2, MAX, MCM6, MDM2, MED25, MGST2, MMP12, MNAT1, MPV17L, MT2A, MYF6, MYH1, MYLK, MYLK3, NCF2, NCK1, NDUFA5, NDUFS7, NFATC3, NKX3-1, NOCT, NR3C1, NRG3, NT5C2, NUCLEOLIN, NUP155, NUP62, OR10H5, OR7E24, PDE1A, PDE1B, PDE6C, PDZD2, PGM1, PI4KA, PIAS2, PIK3C2G, PIK3CA, PIK3CG, PIK3R1, PIP5K1A, PLA2G2A, PLA2G2C, PLA2G3, PLA2G5, PLCB3, PLCG1, PLXNA1, POLR2L, PPP2CB, PPP2R5C, PPP3R1, PRKACB, PRKACG, PRKAR1A, PRKAR2B, PRKCB, PRKCQ, PRL, PRPF4, PSMA3, PSMA5, PSMA8, PSMB1, PSMB3, PSMB8, PSME4, PSMF1, PTCH2, PTGDR2, PTK2, PTK2B, PTPN11, PTPN13, RAC1, RAC2, RASSF5, RBL1, RBM8A, RCC1, RGS1, RGS3, RGS6, RHOB, RHOH, RIPK3, RORA, RPL31, RPL5, RPLP2, RPS18, RPS27, RPS6KA1, SESN1, SESN2, SGCA, SH3GL2, SLC19A1, SLC2A5, SLC6A12, SLC8B1, SMAD6, SMAD7, SMG6, SNAI2, SOX9, SRA1, SRC, SRF, SRGAP3, SSR3, STK11, SULT1A1, TAB2, TBK1, TFF3, THBS2, TNFRSF1B, TNFSF11, TPH2, TRAF6, TXN, UBB, UBE2R2, UGT1A6, VANGL1, WAS, WNT7B, XIAP, XPO1, ZBTB32, ZNF138, ZNF250

Column: 41467_2024_48953_MOESM6_ESM.xlsx-Table_S3-5-Unnamed_63
Genes (290): ACTG2, ADAM17, AGO2, AK7, AKT1S1, ALDOB, ANAPC11, AP1S2, AP2M1, APPL1, AR, ARF1, ARL13B, ARPC1B, ARPC3, ARRB1, ARSK, ARSL, ATG5, ATP6V1H, AXIN1, BCAR1, BCL2L2, BIRC5, BIRC7, C2, C3, C5, C7, C9, CACNA1C, CACNA1F, CACNA1H, CACNA1S, CAMK2B, CANX, CARD9, CASQ2, CCL22, CCNB1IP1, CD3E, CD44, CD8B, CDK1, CDKN1A, CDKN1B, CEACAM1, CENPH, CENPO, CES3, CGA, CLDN11, CLDN4, CLTB, COL4A2, COL4A4, COX11, COXFA4, CRYAB, CSF1R, CSNK1A1, CSTF1, CTNNA1, CUL1, CYP27B1, DAXX, DCX, DEAF1, DUSP4, DUSP5, DYNC1H1, ECI2, EEF2K, EIF4E2, ELK1, ELK4, ENO2, EP300, F11R, F2, FGF5, FGFR2, FOSL1, FPR2, FZD9, GAB1, GABBR1, GABRA2, GALR1, GATA1, GATA2, GATA3, GCNT7, GDF6, GJA4, GK2, GNAO1, GNAQ, GNB3, GNG10, GNG11, GNPAT, GRB2, GRM5, GTF2H1, GXYLT1, H2AC6, H3C4, HBP1, HDAC1, HDAC2, HDAC4, HDAC9, HIF1A, HLA-DMB, HLA-DQB2, HLA-DRB3, HSPA14, IER3, IFIH1, IFNA21, IFNB1, IGF1, IKBKG, IL19, IL1A, IL1B, IRAK4, ITGA7, ITGB6, JMJD7-PLA2G4B, KALRN, KCNA2, KCNJ5, KCNK7, KCNN2, KIF18A, KLC1, KRAS, LAMC3, LILRB1, LIPE, LPAR1, LYN, MAN2B1, MAPK1, MAPK3, MAPK6, MAPK8, MAPK9, MCM6, MCM7, MED20, MED31, MEF2A, MGAT4A, MGST3, MRC1, NCK2, NCOR1, NDUFB9, NDUFS6, NFATC2, NFATC3, NFIB, NFKBIA, NFKBIB, NGF, NOS2, NPPA, NR4A1, NRG4, NUP54, NUP62, OR1M1, OR2A4, OR3A3, PAFAH1B3, PAWR, PCSK1, PDE1A, PDE6B, PIAS3, PIK3C2B, PIK3CA, PIK3CD, PIP5K1B, PIP5K1C, PKIA, PLA2G2D, PLA2G5, PLA2G7, PLCB1, PLCG1, PLEK2, POLR1H, PPP2CB, PPP3R1, PPP3R2, PRKACA, PRKACB, PRKAR2A, PRKCA, PRPF18, PRPF3, PRPF6, PSMA2, PSMB1, PSMB2, PSMB4, PSMB5, PSMB7, PSMD12, PSME2, PSME4, PTCH1, PTK2B, PTPN11, PTPRF, PTPRM, PXN, RAC1, RAC3, RAD21, RAPGEF1, RBL2, RGS2, RGS3, RGS4, RHOC, RHOJ, RPL14, RPL3, RPL34, RPL6, RPL7, RPN1, RPS17, RPS6KA3, RPS6KB2, RPTOR, SCARB1, SERPINH1, SESN3, SH3KBP1, SKP1, SLC10A6, SLC39A14, SLC4A8, SLC6A11, SMARCE1, SORD, SOS2, SRC, SRGAP2, SSR4, STAG3, SUGT1, SULT6B1, SUPT4H1, TAB3, TACR3, TBK1, TCF7, TFRC, THEM4, TLR10, TNFSF10, TP53AIP1, TPCN2, TPP1, TPR, TRAF6, TUBA1A, TXN, UBC, UBD, UGT1A5, UGT1A9, VAV1, VCP, VEGFA, VTN, WAS, WASL, WRN, XAF1, YWHAG, ZNF136, ZNF492

Column: 41467_2024_48953_MOESM6_ESM.xlsx-Table_S3-5-Unnamed_64
Genes (272): ACADM, ACTR1A, ADCYAP1, ADRB1, AK5, AKT1S1, ALDOA, APOB, AR, ARAP1, ARPC4, ARSF, ATF6, ATP2A3, ATP2B1, ATP6V0A1, ATP6V1B1, ATP6V1C1, BCO1, BMP4, BRAF, BST1, C3, C8A, CACNA1B, CAMK2D, CAMK2N2, CARD18, CCNB2, CD151, CD3D, CD8A, CDC14A, CDH10, CDK7, CDKN1A, CEBPA, CENPI, CENPP, CES2, CHN1, CHST6, COL4A5, COLGALT1, COX7B, CTBP1, CTF1, CTNNA2, CTTNBP2NL, CYP2B6, DAPP1, DDO, DDX5, DEFB136, DGUOK, DHX58, DNASE2, DUSP1, DUSP5, DUSP6, EIF4EBP1, ELL, ENO3, EP300, EPS8, EYA1, FCER2, FCGR1A, FGF2, FGF6, FGF8, FPR1, FUCA1, GAB1, GABRA1, GABRA6, GATA1, GATA2, GNA11, GNB2, GNB5, GNS, GPX1, GRB2, GRIN2B, GSC, GSK3B, GSPT2, GSTT2, GTF2A1, GTF2H2, H2BC9, H3C6, HCK, HDAC2, HDAC5, HDAC7, HDAC8, HIBADH, HIF1A, HLA-DPA1, HMOX1, HNRNPA1L2, HRAS, HTR7, IFNAR1, IFNG, IKBKB, IL12B, IL15, IL1A, IL1B, IL2RA, IL7, INPP5K, IQGAP1, ITGA6, ITGB1, JAK1, KCNC1, KCNN3, KLRC2, KRAS, LAMA2, LGMN, LYN, MAGED1, MAP2K6, MAP2K7, MAP3K14, MAPK1, MAPK8, MAPRE1, MCM2, MCM7, MDM2, MED22, MED30, MEF2D, MGAT4B, MLN, MMP2, MMP9, MRPL11, MUC12, MYH2, NCAM1, NCF4, NCK1, NCOR2, NDN, NDUFA3, NDUFS5, NFATC1, NFKBIA, NFX1, NGLY1, NLK, NTS, OAS2, OR3A2, OR4S2, PAFAH1B2, PAPOLA, PCF11, PDE1C, PEMT, PHLPP1, PIK3C2A, PIK3CA, PIK3CD, PIK3CG, PIK3R1, PIP5K1C, PKIG, PKMYT1, PLA2G10, PLA2G6, PLCB2, PLCG1, PLCG2, PMAIP1, POLR1A, POM121, POMC, PPP2R1B, PPP2R5E, PPY, PRIM2, PRKACA, PRKACG, PRKAR2B, PRKCA, PRKCZ, PROC, PRPF8, PSENEN, PSMA3, PSMB2, PSMB6, PSMD14, PSMD2, PSME3, PSMF1, PTCH1, PTGFR, PTPRN, RAC2, RASGRP1, RDX, RGS1, RGS4, RGS9, RHOV, RPA4, RPL4, RPLP1, RPN2, RPS19, RPS6KA5, RPS6KB1, SCN2B, SCTR, SEC31A, SEC61A2, SGK1, SH3GL2, SIN3A, SIN3B, SKP1, SKP2, SLC30A1, SLC33A1, SLC4A2, SLC6A6, SLC8A1, SMAD4, SMAD6, SMPD2, SORCS3, SOS1, SOX5, SPHK1, SRGAP1, STAG1, SYCE2, TAB1, TAB2, TAF9, TCF4, TGM2, THBD, TK1, TMC5, TNFRSF9, TRAF6, TRB, TTLL1, TXN, UBB, UBC, UBE2R2, UBL7, UGT1A4, VAV3, VCAN, VEGFC, WNT9A, YWHAE, ZNF143, ZNF257, ZNF490

Column: 41467_2024_48953_MOESM6_ESM.xlsx-Table_S3-5-Unnamed_65
Genes (275): ACHE, ACTA2, ACTG1, ADH6, AFP, AKT1S1, ALDH2, ANAPC10, AP2M1, APAF1, APOA1, ARPC2, ARSD, ATF4, ATP2A2, ATP6V1C2, ATP6V1H, BCL2, BCL2L1, BIRC2, BLOC1S1, BMP2, BNIP3, BPNT1, BRAF, BRS3, C6, CACNA1D, CACNA1E, CACNA1S, CACNB2, CALD1, CASP8, CCL20, CCNB1, CCR1, CCR10, CD79B, CDK1, CDK6, CDKN1A, CDKN1B, CEBPA, CEBPB, CENPQ, CHST3, CLDN10, CLDN9, CLTA, COL11A1, COL8A1, COLGALT2, CP, CREB1, CRK, CSK, CTNNA1, CTNNB1, CTRL, CTSB, CTSS, CTSZ, CUL1, CYLD, CYP2R1, DAD1, DCTN3, DGKI, DTX3L, DUSP1, DUSP6, EEF2K, EIF4G1, EIF4G3, EZR, F5, FGF6, FGF7, FGF9, FLCN, FPR3, FYN, GABRA5, GABRA6, GATA1, GIP, GLUL, GNAI1, GNAQ, GNAZ, GNG10, GPAA1, GPI, GPR18, GPR88, GRB2, GRIN2A, GSK3A, GTF2A2, GTF3A, GUK1, H3-3A, H3C7, HADH, HAX1, HLA-DRB4, HNF1A, HRAS, HRK, HS3ST3B1, IFNA21, IGF1R, IKBKB, IL6, INCENP, INPP5D, INS, IQGAP2, IRF2, ITGB4, ITGB5, ITGB6, JAK2, JUN, KAT2B, KAT8, KCNK9, KIF3A, LAMTOR5, LCK, LEFTY2, LIF, LILRB2, LIMS1, LPCAT3, LRAT, MAP2K1, MAP2K6, MAP3K14, MAPK1, MAPK3, MAPK4, MAPK8, MAPKAP1, MAPT, MCM2, MCM3, MED21, MGST1, MKI67, MRC2, MT2A, MYH6, NDUFA2, NDUFB8, NDUFS4, NELFCD, NET1, NEUROG1, NFATC2, NFKBIA, NFKBIB, NME1-NME2, NOTCH3, NPY, NR2E1, NUDT12, OR2AG1, OR3A1, PDE1B, PDE2A, PDGFA, PDGFD, PIK3C2A, PIK3CD, PIK3CG, PIK3R3, PIP5K1A, PLA2G2A, PLA2G6, PLCB3, PLCB4, PLCG2, PMAIP1, PMEPA1, POLR1B, PPP2R1B, PPP3R2, PRIM1, PRKACA, PRKACB, PRKACG, PRKAR2A, PRKD1, PRPF4, PSMA1, PSMB1, PSMB8, PSME1, PSME2, PSME4, PTPRK, PUM3, RAC1, RAP1A, RASGRP3, RBPJ, RGS1, RGS2, RGS7, RHOA, RHOG, RNF135, RPA1, RPL10A, RPL17, RPL30, RPL31, RPL37, RPL8, RPS6KA2, RPS6KB2, SAT2, SCN5A, SHC3, SIN3A, SIRPG, SKP1, SLC4A9, SLC6A11, SMAD9, SMPD1, SNRNP200, SNRPB2, SNU13, SOCS3, SOS1, SOS2, SPC24, STAT5A, SULT1A3, SUPT4H1, SYCE1, TAB1, TCP1, THEM4, TK2, TP53AIP1, TPH1, TRA, TRIAP1, TRIM25, TUBB, UBA3, UBB, UBC, UBE2V1, UBTF, UGT1A8, UQCRH, VASP, VAV1, VAV2, VCL, VEGFA, VEGFB, WASL, WNT2B, WNT8B, WNT9A, WNT9B, XPO1, YWHAB, YWHAG, ZNF256

Column: 41467_2024_48953_MOESM6_ESM.xlsx-Table_S3-5-Unnamed_66
Genes (267): A2M, ABCC5, ABL1, ACADL, ACAT1, ACOX1, ACTA1, ACTR1B, ADH5, ADH7, ADRB2, ANAPC11, ANGPTL4, ANXA4, APBB1IP, ARSI, ATG7, ATP2A1, ATP6V0A1, ATP6V0A2, ATR, BAIAP2, BDNF, BIRC2, BIRC3, BIRC6, C5AR2, C7, CACNA1D, CACNA1F, CACNA1S, CACNB1, CACNG1, CACNG7, CAMK2A, CAMK2G, CAMK4, CASP9, CBL, CCL19, CCL26, CCNB1, CCR2, CDC42, CDH11, CDK4, CDKN1A, CDKN1B, CDS2, CENPT, CHST4, CLTC, COL4A6, COL6A3, CORO1A, CPAP, CREB5, CSF2RA, CSNK2B, CTNNA1, CTSA, CTSZ, CYP11A1, CYP2A13, DCP2, DECR1, DEFB135, DGUOK, DUSP3, DUSP6, DUSP7, DZIP3, EIF4B, ELK1, EMP3, EP300, ERBIN, ETNK1, ETS1, F11R, FFAR4, FGF7, FSHB, FXYD2, FYN, GABRA5, GAS2, GATA3, GFI1, GFPT1, GJA1, GNA12, GNAI1, GNAI2, GNAL, GNAS, GNB5, GNGT2, GSTT1, GTF2H3, H2BC3, HDAC8, HLA-DPA1, HLA-DRB3, HMGCL, HNRNPA3, HRAS, IFNA21, IFNB1, IFNG, IKBKG, IL10, IL10RA, IL11, IL18, IL6, INPP5D, IQGAP3, IRAK1, IRF1, IRF7, ITGAV, ITGB1, ITPK1, JAK2, JUNB, KCNC2, KCNK9, KCNMA1, KCNMB1, KCNN4, KLRK1, KRAS, LAMA3, LAMA5, LAMC2, LEFTY1, LEPR, LIPE, MAP2K6, MAP3K11, MAPK3, MGAT4C, MIS18BP1, MLEC, MLST8, MRAS, MYF5, MYH7, NCOA2, NCOR2, NDUFA1, NDUFB7, NDUFS3, NEDD4, NELFCD, NFIC, NFKBIA, NKX3-1, NKX3-2, NOS2, NR2E3, NUP62, NUP88, OR10H2, OR4S1, OR6X1, PDE1A, PDE2A, PIGH, PIK3CA, PIK3CD, PIK3R1, PIN1, PLCB1, PLCG1, POLE, PPAT, PPP2CA, PPP2R5C, PRDX4, PRKACA, PRKACB, PRKACG, PRKAR2A, PSMA1, PSMA8, PSMB2, PSMB3, PSMB5, PSMD11, PSME2, PSME3, PSMF1, PTGS2, PTH2R, PTPRC, PTPRJ, RAC2, RAC3, RAP1A, RAP1B, RASGRP1, RASGRP2, RGS2, RHOA, RHOD, RHOH, RHOU, RING1, RIT1, RNPS1, RPL3, RPL32, RPL36, RPL9, RPS16, RPS6KA4, RRM2, SCN2A, SDC3, SEH1L, SELP, SEMA7A, SESN1, SFTPD, SH2D2A, SHC1, SHC3, SIRPA, SKP1, SKP2, SLBP, SLC25A10, SLC6A6, SLC7A5, SMAD1, SOD1, SUMO1, TAB1, TAB3, TACR1, TAF4B, TBP, TCERG1, TFB2M, TFDP1, TIMM23, TLK2, TNFSF10, TNIP2, TNNI3, TSHB, TUBGCP2, UBB, UBC, UBE2J1, UBL5, UGT1A3, UGT1A7, VAV2, VEGFB, VPS4A, WNT16, WNT8A, ZIC2, ZNF135
